Paper: PMC12455829 (part 4 of 5)
Gene lists read by software from the paper's tables and supplementary files (Rummagene). Names were converted to human gene symbols, whatever the organism studied; row order is not kept.

Column: 11658_2025_792_MOESM13_ESM.xlsx-Overlap-Unnamed_3
Genes (49): ATP1A1, BAHCC1, BCL11B, BCOR, CENPVL3, CGREF1, CRIP2, DNMT3A, E2F6, FADS1, FADS2, FASN, GLG1, GNA14, HTATSF1, IGF2BP1, ITGB2, JAK1, KDSR, KMO, L3MBTL3, NR0B1, NTHL1, PHGDH, PKP1, PLCH1, PLXDC2, POU3F1, PRKAR2B, PRXL2A, PTPN13, RAB3A, RCOR1, RNASEH2B, RPP25, RUNX3, SEPTIN5, SLC1A4, SOX6, SPART, SPTBN2, SPTBN4, SQLE, TCF12, TMT1A, TSPAN13, TUBB4A, ZC3H13, ZNF532

Column: 11658_2025_792_MOESM13_ESM.xlsx-Overlap-Unnamed_4
Genes (7): AHSG, CACNA2D1, H1-10, HDGFL2, NOL4, RAC3, SMARCD3

Column: 11658_2025_792_MOESM13_ESM.xlsx-Overlap-Unnamed_5
Genes (9): CBX4, GRAMD1B, ITM2A, MGST1, RPS2, SMARCD2, SVIL, UGT3A2, USP48

Column: 11658_2025_792_MOESM13_ESM.xlsx-Overlap-Unnamed_6
Genes (897): ABCC2, ABCC9, ABCG2, ABHD4, ABI3BP, ABLIM3, ACBD7, ACOT9, ACOX2, ACSL5, ACTC1, ACTN1, ADAM12, ADAM19, ADAM33, ADAM9, ADAMTS12, ADAMTS16, ADAMTS2, ADAMTS6, ADAMTSL1, ADAMTSL4, ADGRG1, ADGRG6, ADM, ADORA2B, ADRB2, ADTRP, AFAP1, AFAP1L1, AFAP1L2, AFF3, AFP, AHNAK, AHR, AHRR, AIFM2, AJUBA, AKT3, ALCAM, ALDH1A3, ALDH3B1, ALOX5AP, ALPK2, AMIGO2, AMOTL2, ANKRD1, ANKRD13A, ANLN, ANXA1, ANXA10, ANXA2, ANXA3, ANXA8L1, AOPEP, AOX1, AP1M2, APBB1IP, APOBEC3B, APOBEC3G, APOL1, APOL2, APOL3, APOL6, AQP3, ARAP2, ARAP3, ARHGAP10, ARHGAP22, ARHGAP26, ARHGAP29, ARHGAP42, ARHGEF28, ARL4C, ARNT2, ARSD, ARSI, ARSJ, ARSL, ASL, ATP1B1, ATP2B1, ATP6V0A4, ATXN1, AUTS2, AXL, B4GALT6, BATF2, BCAR1, BCAR3, BCL11A, BDNF, BEX1, BGN, BICC1, BIN1, BLID, BMAL1, BMAL2, BMP4, BNC1, C10orf67, C11orf68, C12orf75, C1GALT1C1L, C1orf122, C2CD3, C3orf52, C4BPB, C6orf132, C7orf57, CA12, CADM3, CALU, CAMK2D, CAMTA2, CAPN5, CAPSL, CARD10, CARD19, CATSPER1, CAVIN1, CAVIN2, CCBE1, CCDC148, CCDC200, CCDC80, CCDC85A, CCDC89, CCL2, CCL5, CCN1, CCN2, CCNB3, CD14, CD163L1, CD274, CD2AP, CD34, CD44, CD55, CD58, CD59, CDA, CDC42, CDC42EP1, CDC42EP3, CDC50A, CDCP1, CDH13, CDH2, CDK6, CDKN2B, CELSR1, CEMIP2, CENPQ, CEP170B, CFAP251, CFAP58, CHIC2, CHST2, CLCF1, CLIC3, CLIP1, CLIP4, CLU, CMTM6, CMTM7, CNEP1R1, CNN1, CNN3, COL12A1, COL18A1, COL1A1, COL3A1, COL4A5, COL4A6, COL6A2, COL7A1, COL8A1, COTL1, CPA3, CPA4, CPD, CPM, CPPED1, CPQ, CREB3L1, CREB5, CREBRF, CRHBP, CRIM1, CRISPLD2, CRYAB, CRYBG1, CRYBG2, CSF1, CSPG4, CTNNAL1, CTSC, CUL4B, CXCL1, CXCL2, CXCL3, CXCL5, CXCL8, CYB5R2, CYLD, CYP11A1, DAAM1, DAB2, DCBLD2, DCLK1, DDAH1, DDX60, DDX60L, DENND5B, DGKB, DHRS11, DIO2, DIPK1A, DIRAS3, DKK1, DKK3, DLG1, DMD, DMKN, DMRTA1, DNAH5, DNAJB4, DNAJC15, DNAJC22, DOCK2, DOCK5, DPYD, DRAM1, DSG2, DST, DTX3L, DUSP10, DUSP14, DUSP4, DYSF, EBI3, ECHDC2, ECM1, EDA2R, EDN1, EFEMP1, EFEMP2, EFNB2, EGFR, EHD1, EHD2, ELAPOR1, ELL2, EMP1, EN1, ENC1, EOGT, EPAS1, EPB41L4B, EPG5, EPHA2, ERAP2, ERBIN, ERGIC1, ESM1, ETS1, ETV4, EVA1A, F11R, F2RL1, FAM114A1, FAM13B, FAM3C, FBN1, FBN2, FBXL14, FBXL7, FCHO2, FCMR, FEM1C, FERMT2, FGF1, FGF2, FGF5, FHDC1, FHL2, FIBCD1, FILIP1L, FJX1, FLNB, FLNC, FLT1, FMN1, FMN2, FN1, FNDC3B, FOSL1, FOSL2, FOXG1, FRMD4A, FRMD6, FST, FSTL1, GAB2, GADD45B, GALNT1, GALNT16, GALNT18, GAS6, GATA6, GBE1, GBP3, GCNT1, GDF15, GFRA1, GLIPR1, GLIS1, GLIS3, GLRB, GNAI1, GNG12, GNPNAT1, GPC1, GPNMB, GPR158, GPR176, GPRC5A, GRAMD2B, GREM1, GRHL1, GRIK4, GRPR, GSDMD, GSDME, GSG1, GSTT2B, GUCY1A2, HBEGF, HCAR1, HDX, HEG1, HERC6, HEXB, HIF1A, HIVEP2, HLA-B, HLA-C, HLX, HOXA1, HOXA3, HRCT1, HRH1, HSPA2, HTR1D, HTRA1, HYCC1, ICAM1, IER3, IFI27, IFI27L2, IFI44, IFI44L, IFIT1, IFIT2, IFIT3, IGF2BP2, IGFBP3, IGFBP6, IGFBP7, IL12A, IL13RA1, IL15, IL1B, IL1R1, IL1RAPL1, IL4I1, IL4R, IL6, IL6R, IL6ST, IL7R, ILK, INPP1, INPP4B, INSYN2B, IQGAP1, IQSEC2, IRF1, ITGA3, ITGA6, ITGBL1, ITIH3, ITPRIPL2, JPH2, JUN, KAZN, KCNMA1, KCNN4, KDELR3, KIAA1549, KIAA1549L, KIAA1755, KIRREL3, KITLG, KRT18, KRT33B, KRT34, KRT7, KRT8, KRT80, KRT81, KRT86, KRTAP2-3, L1CAM, LACTB, LAMA1, LAMC1, LASP1, LAYN, LCTL, LDHC, LFNG, LGALS3, LIF, LMOD1, LOXL1, LOXL2, LTBR, LURAP1L, LUZP2, LYPD6, LZTFL1, MAFF, MAGEA9B, MAMDC2, MAML2, MAMLD1, MAP1LC3C, MAP2K3, MAP3K1, MAP3K14, MAP3K21, MAP3K6, MAP3K7CL, MARCHF3, MARCHF4, MATN2, MB21D2, MBNL2, ME3, MEIS2, MEST, MET, MGAT5B, MGLL, MICAL2, MICALL1, MICALL2, MID1, MILR1, MKRN3, MLPH, MME, MMP12, MMP16, MMP19, MMP3, MOB3C, MOCOS, MOSPD1, MOXD1, MPP4, MRPL33, MSLN, MSRB3, MT1E, MT2A, MTARC2, MTCL1, MTMR11, MVP, MX1, MX2, MYH9, MYL12A, MYL6, MYL9, MYLK, MYO18A, MYO1E, MYO5B, MYO7B, MYOF, NAGS, NALCN, NATD1, NAV2, NAV3, NBL1, NCEH1, NDC80, NDRG1, NEDD4, NEDD9, NEK7, NEXN, NF2, NFE2, NFE2L3, NFKBIZ, NGF, NHSL2, NIBAN2, NID1, NIPAL1, NKX3-1, NLK, NLRC5, NLRP1, NLRP10, NLRP3, NLRX1, NMNAT2, NNMT, NOG, NOTCH2, NPPB, NPR3, NQO1, NR1D2, NR2F2, NR3C1, NRIP1, NRIP3, NRP2, NRXN3, NT5E, NTN4, NTRK3, NUAK1, NUAK2, NUDT16, OAS2, OASL, OAT, OCIAD2, OGFRL1, OLFML2B, OLR1, OPTN, OR2W3, OSBPL10, OSMR, OTULINL, OXTR, P2RY6, P4HA2, PALS1, PAM, PAMR1, PAPSS2, PAQR7, PARD3B, PARP14, PARP9, PARVA, PBLD, PCGF5, PCNX2, PCTP, PDCD1LG2, PDE1C, PDGFA, PDGFB, PDGFRL, PDLIM1, PDLIM2, PEA15, PHF11, PHLDA1, PHLDB1, PHLDB2, PICALM, PIK3CD, PITPNM3, PLA2G15, PLAAT4, PLAC8, PLAT, PLAU, PLAUR, PLCB4, PLCD3, PLCL2, PLD1, PLEK2, PLEKHA6, PLIN2, PLIN3, PLK2, PLOD2, PLPP3, PLPP7, PLXNA2, PML, PMP22, POFUT2, POPDC1, POTEF, PPARG, PPFIBP2, PPIC, PPP1R15A, PPP2R2B, PPP2R3A, PPP4R1, PRAF2, PRDM1, PRICKLE2, PRKAG2, PRKCE, PRKG1, PRLR, PROCR, PRR16, PRSS23, PRUNE2, PSG1, PSG11, PSG2, PSG4, PSG5, PSG6, PSG9, PSMB10, PSME2, PTGER2, PTH2R, PTPN21, PTPRB, PTPRG, PTPRH, PTPRJ, PTPRQ, PTPRR, PTX3, PXDC1, PYCARD, PYGL, QSER1, QSOX1, RAB12, RAB31, RAB32, RAB3B, RAB40A, RAB5A, RAB7B, RAB8B, RAC2, RAI14, RANBP17, RAPH1, RASGRF1, RASSF4, RBM24, RBMS3, RBPMS, RCAN1, RCN1, RELT, RFLNB, RFTN1, RGL3, RGMB, RGS7, RHOBTB3, RHOC, RIC1, RIGI, RIN1, RIN2, RIPOR2, RND3, ROBO4, RPS27L, RPS6KL1, RRAS2, RUNX1, RUNX2, S100A10, S100A11, S100A13, S100A16, S100A2, S100A3, S100A5, S100A6, S1PR1, SACK1G, SAMD12, SAMD3, SAMD4A, SAMD9, SAMD9L, SAV1, SCHIP1, SCN8A, SCRN1, SDC2, SDC4, SDSL, SELPLG, SEMA3B, SEMA5A, SEMA7A, SERPINB1, SERPINB2, SERPINB7, SERPINB8, SERPINE1, SERPINH1, SFMBT1, SFXN3, SGMS2, SGPP1, SGTB, SH2D4A, SH3BP4, SH3RF1, SH3TC2, SHISA3, SHROOM1, SIPA1L2, SIX4, SLC12A4, SLC16A3, SLC22A4, SLC25A24, SLC28A3, SLC2A10, SLC35D2, SLC37A2, SLC39A13, SLC41A2, SLC44A3, SLC4A3, SLC6A17, SLC8A1, SLC9A4, SLC9A7, SLC9D1, SLFN5, SLIT3, SMAD3, SMAGP, SMIM10, SMS, SMURF2, SNX33, SOAT2, SOCS3, SORBS1, SORL1, SP100, SP140L, SPARC, SPATA20, SPATA22, SPDL1, SPEF2, SPEG, SPOCD1, SPOCK1, SPON1, SPTLC2, SPTLC3, SRPX2, SSH3, STK10, STK33, STX11, STX3, STXBP6, SUOX, SWAP70, SYCE1, SYNC, SYT16, SYTL2, SYTL3, SYTL4, TACC2, TAGLN, TAGLN2, TAP2, TAPBPL, TBC1D10A, TBC1D12, TBC1D2, TBC1D23, TBX15, TBXA2R, TCAF2, TCIRG1, TCN2, TENM3, TENT5B, TFAP2C, TGFB1I1, TGFB2, TGFBI, TGFBR2, THBS1, THRB, THSD1, THSD4, TJP1, TJP2, TLE4, TLR4, TMC3, TMEM123, TMEM200A, TMEM40, TMEM43, TMEM52B, TMSB10, TMSB4X, TNC, TNFAIP2, TNFRSF12A, TNFRSF1B, TNFRSF9, TNIK, TNS2, TNS3, TOM1L2, TOR4A, TPM1, TPMT, TRABD2A, TRAF1, TRAF3IP2, TRAM2, TRIM14, TRIM21, TRIM22, TRIM58, TRIM6, TRIO, TRPC1, TRPM2, TRPV3, TSPAN1, TSPYL4, TTPA, TUFT1, TWIST2, TXK, UAP1, UBA7, UBASH3B, UGCG, UPP1, UQCC5, VAMP5, VAT1L, VCL, VEGFC, VEPH1, VIT, VSIR, VXN, WFDC3, WNT5B, WNT7B, XAF1, YIPF5, ZBTB38, ZCCHC18, ZDHHC2, ZIC1, ZIC4, ZNF214, ZNF334, ZNF365, ZNF404, ZNF462, ZNF501, ZNF660, ZNF699, ZP1, ZYX

Column: 11658_2025_792_MOESM13_ESM.xlsx-Overlap-Unnamed_7
Genes (1297): AAK1, AAR2, AATF, ABCF2, ABHD12, ACAD11, ACIN1, ACLY, ACOT8, ACSL1, ACSL4, ACTBL2, ACTG1, ACTG2, ACTN1, ACTN4, ACTR10, ADAR, ADARB1, AFAP1, AFF4, AGAP3, AHCTF1, AHDC1, AHNAK, AHSG, AIMP1, AIMP2, AKAP17A, AKAP8, AKAP8L, ALCAM, ALG1, ALKBH5, AMFR, ANAPC7, ANKHD1, ANKRD11, ANKRD17, ANLN, ANO10, ANXA2, AP1G1, AP1M1, AP1S1, AP1S2, AP2A1, AP2A2, AP2B1, AP2M1, AP2S1, API5, APMAP, APOBEC3B, APOBEC3C, APOBEC3G, APOL2, APTX, AQR, ARF4, ARF5, ARF6, ARFGAP2, ARGLU1, ARHGAP10, ARHGAP21, ARHGEF2, ARHGEF40, ARID5B, ARL6IP1, ARL6IP4, ARRB2, ARSB, ASAP1, ASCC2, ASCC3, ASGR2, ASH2L, ASPH, ASPM, ATAD2, ATAD3A, ATAD5, ATL2, ATL3, ATM, ATP13A3, ATP2A2, ATP2C1, ATP6V1C2, ATR, ATRIP, ATRX, ATXN2, ATXN2L, ATXN7, ATXN7L3, AURKA, AURKB, BACC1, BARD1, BAZ1A, BAZ1B, BCAP29, BCAS2, BCL7B, BCLAF1, BET1L, BICRA, BLM, BMP2K, BMS1, BNC1, BOD1L1, BRCA2, BRD1, BRD8, BRD9, BRIX1, BRPF3, BST2, BUB3, BUD13, C17orf75, C19orf53, C1D, C1orf35, C5orf15, C5orf24, CAAP1, CABIN1, CACFD1, CACNA2D1, CACNG4, CALD1, CALM1, CALU, CAMK2D, CANT1, CANX, CAPRIN1, CAPZA1, CAPZB, CASP8AP2, CAVIN1, CCDC12, CCDC71L, CCDC9B, CCN1, CCNE2, CCNH, CCNK, CCNL1, CCT2, CCT3, CCT4, CCT5, CCT6A, CCT7, CCT8, CD151, CD2BP2, CD44, CD59, CD63, CD81, CDC42, CDC42BPA, CDC5L, CDC73, CDCA7L, CDCA8, CDH13, CDK11B, CDK12, CDK13, CDK4, CDK7, CDK9, CDKN2A, CDKN2AIP, CENPC, CENPE, CENPF, CENPH, CENPI, CENPK, CENPL, CENPM, CENPN, CENPP, CENPQ, CENPS, CENPT, CENPU, CENPV, CEP131, CEP170, CEP250, CETN2, CGAS, CHAMP1, CHD1, CHD2, CHD6, CHD7, CHLSN, CHST14, CHTF18, CIT, CIZ1, CKAP2L, CKAP4, CLINT1, CLIP2, CLK1, CLP1, CLPTM1L, CMTM6, CMTR1, CNIH4, CNN2, CNN3, CNOT1, CNOT10, CNOT12, CNP, CNTNAP1, CNTNAP4, COL12A1, COL18A1, COL1A1, COL5A1, COL5A2, COMT, COPA, COPB1, COPG1, COPZ1, CORO1C, CORO2B, CPD, CPSF1, CPSF2, CPSF3, CPSF4, CPSF6, CPSF7, CRNKL1, CSE1L, CSNK1A1, CSNK1D, CSNK1E, CSNK2A1, CSNK2A2, CSNK2B, CSPG4, CSRP1, CSRP2, CSTF1, CSTF2, CSTF2T, CSTF3, CTAG2, CTNNA1, CTNNBL1, CTR9, CTTNBP2NL, CUL1, CUL3, CUL4B, CUX1, CWC15, CWC25, CXXC1, CYB561D2, CYB5R3, CYP20A1, CYTIP, DAB2, DAGLB, DAPK3, DBN1, DDB1, DDB2, DDHD1, DDIT3, DDX10, DDX17, DDX19B, DDX20, DDX23, DDX24, DDX27, DDX31, DDX46, DDX47, DDX5, DDX50, DDX51, DDX52, DDX54, DDX56, DDX6, DENND2B, DGCR6, DGCR8, DHX15, DHX16, DHX30, DHX57, DHX8, DHX9, DIAPH3, DIDO1, DIMT1, DMAP1, DNAJB6, DNAJC3, DNM2, DNMT1, DNTTIP1, DNTTIP2, DOCK2, DOCK7, DPF3, DROSHA, DST, DYNLL2, EAPP, EBNA1BP2, ECE1, ECHDC1, ECI2, ECT2, EDC3, EDC4, EDIL3, EDRF1, EED, EEFSEC, EFHD2, EHD1, EHD2, EHD4, EHMT1, EHMT2, EIF2AK2, EIF2D, EIF3A, EIF3B, EIF3CL, EIF3F, EIF3G, EIF3H, EIF3L, EIF3M, EIF4E, EIF4G1, EIF4G2, EIF4G3, EIF6, ELAVL1, ELL, ELL2, EMSY, ENAH, ENG, EP400, EPB41L2, EPC1, EPHA2, EPHX1, EPRS1, EPS8, ERC1, ERCC2, ERCC3, ERCC4, ERGIC1, ERGIC2, ERGIC3, ERP44, ESCO1, ESCO2, ESYT1, ESYT2, ETAA1, EXOC1, EXOC2, EXOC3, EXOC4, EXOC6B, EXOC7, EXOC8, EXOSC1, EXOSC10, EXOSC4, EXOSC9, EZH2, F3, F5, FADS3, FAF2, FAM111A, FAM111B, FAM120A, FAM120C, FAM3C, FANCA, FANCB, FANCD2, FANCG, FANCI, FAU, FBXL6, FBXO11, FBXO28, FERMT2, FGF2, FIBP, FILIP1L, FIP1L1, FKBP10, FKBP15, FLNA, FLNB, FLNC, FLOT2, FMR1, FN1, FNBP4, FNDC3B, FOSL2, FOXK1, FRMD6, FRYL, FUBP3, FXR1, FXR2, FYTTD1, G3BP1, G3BP2, GALNT1, GALNT2, GATA2, GATAD1, GBA1, GBF1, GCC1, GEMIN2, GEMIN4, GEMIN5, GHDC, GID8, GIGYF2, GIPC1, GLT8D1, GLYR1, GNG12, GNL2, GNL3, GOLGA2, GOLGA4, GOLGA5, GOLIM4, GOLM1, GOLM2, GOLPH3, GON4L, GOSR2, GPAA1, GPATCH4, GPATCH8, GPBP1, GPC1, GPHRB, GPKOW, GPR107, GPS2, GPX8, GSE1, GSTK1, GTF2H1, GTF2H2, GTF2H3, GTF2H4, GTF2I, GTF3C5, GZF1, H1-0, H1-10, H1-3, H1-5, H2AX, H2AZ2, HBA1, HCFC1, HDAC4, HDGFL2, HDLBP, HELLS, HELZ2, HIP1, HJURP, HK1, HK2, HLA-A, HLA-C, HM13, HMG20A, HMGA1, HMGN1, HMGN2, HMGXB4, HMMR, HNRNPA0, HNRNPA1, HNRNPA1L2, HNRNPAB, HNRNPD, HNRNPH1, HNRNPK, HNRNPM, HNRNPUL1, HOMER3, HOOK3, HP1BP3, HSD17B4, HSPA9, ICAM1, ICE1, ICE2, IFI16, IFITM2, IGF2BP2, IGF2R, IK, IKBIP, ILF2, ILF3, ILK, IMP3, INF2, ING3, INO80E, INPP5K, INTS12, IQGAP1, IQGAP3, ISG15, ISY1, ITCH, JADE1, JADE2, JADE3, JRKL, JUN, JUNB, JUND, KANK2, KAT2A, KAT5, KAT6B, KAT8, KDELR1, KDM2B, KDM5A, KHDRBS1, KIF14, KIF18B, KIF20A, KIF23, KIF4A, KIF7, KLHL7, KMT2A, KNL1, KNOP1, KPNA1, KPNA4, KPNA6, KRI1, KRR1, KRT16, KRT18, KRT6C, KRT8, L1CAM, LAMA5, LAMC1, LAMP1, LAMTOR1, LANCL2, LAS1L, LDLR, LEO1, LGALS1, LGALS3BP, LIG3, LIMA1, LIMS1, LLPH, LMAN2, LMAN2L, LMF2, LMO7, LNPEP, LOX, LOXL2, LPCAT3, LRCH3, LRIF1, LRP1, LRRFIP2, LSG1, LSM12, LSM14B, LUC7L2, LUZP1, M6PR, MACF1, MACROH2A1, MAFK, MAGI1, MAGOH, MAN2A1, MAP2K3, MAP4, MAP4K4, MAP7D1, MAP7D3, MAPK3, MARK2, MATN2, MBD1, MBD4, MBOAT7, MCAM, MCM5, MDC1, MEAF6, MECP2, MED1, MED12, MED14, MED16, MED17, MED18, MED23, MED24, MED26, MED27, MED30, MED31, MED4, MED6, MED7, MED8, MGAT1, MGAT4B, MICAL2, MICALL2, MID1, MIDEAS, MIS12, MKI67, MLF2, MLLT1, MMS22L, MNAT1, MORC3, MORF4L1, MORF4L2, MOV10, MPG, MPHOSPH10, MPHOSPH6, MPHOSPH8, MPRIP, MRC2, MRGBP, MSH2, MSH6, MSL1, MTA3, MTCL2, MTF2, MTHFD1, MTREX, MUS81, MVP, MX2, MXRA7, MYBBP1A, MYEF2, MYH10, MYH9, MYL12A, MYL6, MYL9, MYLK, MYO18A, MYO1B, MYO1C, MYOF, NAPA, NAPG, NAT10, NCAPD2, NCAPG2, NCAPH2, NCBP3, NCEH1, NCOA5, NCOR1, NCOR2, NEDD8, NEK4, NEK7, NELFB, NELFE, NEMF, NF1, NF2, NFATC2IP, NFIX, NGDN, NIP7, NIPBL, NKTR, NMNAT1, NOL10, NOL12, NOL4, NOL7, NOL8, NOL9, NOM1, NOP2, NOP53, NOP9, NPAT, NPM1, NRDE2, NSA2, NSD1, NSD2, NSF, NSMCE1, NSMCE2, NSMCE3, NSMCE4A, NSRP1, NSUN2, NSUN5, NT5DC3, NT5E, NTPCR, NUCB1, NUCB2, NUDT16L1, NUDT21, NUFIP2, NUMA1, NUMB, NUP107, NUP133, NUP153, NUP155, NUP160, NUP188, NUP210, NUP43, NUP85, NUP93, NUP98, NUSAP1, NVL, NXT1, OAS3, OGT, ORC1, ORMDL3, OSBPL3, OTUD4, P3H1, P3H3, P4HA2, PAF1, PALLD, PALM2AKAP2, PARP1, PARP12, PARVA, PAWR, PAXBP1, PAXX, PBRM1, PBXIP1, PC, PCF11, PCLAF, PCNT, PDCD7, PDLIM7, PEAK1, PELP1, PFKL, PHF12, PHF14, PHF2, PHIP, PHLDB1, PHLDB2, PHRF1, PI4K2A, PI4K2B, PICALM, PIGK, PIGS, PIGT, PIK3C2A, PIK3R4, PIP5K1A, PLOD1, PLOD3, PLRG1, PML, PNN, PNPLA6, PODXL, POLDIP3, POLE, POLE3, POLR2A, POLR2B, POLR2C, POLR2D, POLR2G, POT1, PPFIBP1, PPHLN1, PPIE, PPIG, PPIL2, PPIL3, PPIL4, PPME1, PPP1CB, PPP1CC, PPP1R10, PPP1R12A, PPP1R12C, PPP1R18, PRAF2, PRDM15, PRKAA1, PRKACA, PRKAR1A, PRKDC, PRLR, PRMT1, PRPF19, PRPF6, PRRC2B, PRRC2C, PRSS23, PSIP1, PSMA8, PSME3, PTBP3, PTPN1, PTPN14, PTPN2, PTPN9, PTRH1, PTRHD1, PUF60, PUM1, PUM3, PURA, PURB, PWP1, PWP2, PWWP2A, PWWP3A, QARS1, QKI, QSER1, QSOX2, RAB11FIP5, RAB1B, RAB31, RAB32, RAB34, RAB3B, RAB3GAP1, RAB3GAP2, RAB5A, RAB5B, RAB5C, RAB6A, RAB6D, RAB8B, RAC3, RAD18, RAD23B, RAE1, RAI1, RAI14, RALY, RALYL, RARS1, RAVER1, RB1CC1, RBBP5, RBM14, RBM15B, RBM19, RBM27, RBM34, RBM39, RBM4B, RBM5, RBM6, RBM7, RBM8A, RBMS2, RBMS3, RBMX2, RBPJ, RCL1, RCN1, RDH11, RECQL, RECQL5, REEP5, RER1, RERE, REXO4, RFC1, RFC2, RFC3, RFC4, RFC5, RHOG, RIF1, RIN2, RIOX1, RIOX2, RLF, RMI1, RNF169, RNF20, RNF213, RNPS1, RPA1, RPL23A, RPL27, RPL31, RPL36AL, RPRD2, RPS13, RPS14, RPS3A, RRAS2, RRBP1, RRM1, RRP36, RRP8, RRP9, RSBN1L, RSL24D1, RSRC1, RTF2, RTN4, RUNX1, S100A10, SACK1D, SAMM50, SAP18, SART1, SBF1, SBSN, SCAF1, SCAF11, SCAF4, SCAF8, SCAI, SCRIB, SCYL1, SDAD1, SDC1, SDF4, SEMA4C, SENP3, SERPINB2, SERPINH1, SETD1A, SETD2, SEZ6L2, SFSWAP, SGF29, SH3BP4, SHCBP1, SIN3B, SKIC8, SLC12A4, SLC2A1, SLC30A7, SLC35F6, SLC38A10, SLC38A2, SLFN5, SLTM, SLU7, SLX4, SLX4IP, SMARCA1, SMARCA5, SMARCAL1, SMARCC2, SMARCD3, SMC5, SMC6, SMCHD1, SMG1, SMG5, SMTN, SMURF2, SNIP1, SNRNP200, SNRNP27, SNRNP35, SNRNP48, SNX2, SNX30, SNX8, SON, SORT1, SP100, SP110, SPARC, SPATS2, SPATS2L, SPECC1L, SPEN, SPOUT1, SPTAN1, SPTBN1, SPTLC1, SPTLC2, SPTY2D1, SQSTM1, SRBD1, SRCAP, SRFBP1, SRP14, SRP19, SRP54, SRP68, SRP72, SRPK1, SRPK2, SRRM2, SRRT, SRSF3, SRSF5, SRSF6, SS18L1, SSRP1, STAG1, STAT3, STAU1, STEEP1, STIM2, STK3, STX10, STX12, STX16, STX5, STX7, STX8, SUGP1, SUGP2, SUMO4, SUPT16H, SUPT20H, SUPT6H, SURF4, SUSD1, SUZ12, SYF2, SYMPK, SYNE2, SYNPO, TADA3, TAF12, TAF15, TAF1B, TAF1L, TAF4, TAF5, TAF5L, TAF6, TAF6L, TAF7, TAF8, TAGLN3, TAOK2, TAP1, TAP2, TAPBP, TASOR, TBL3, TBX3, TCF20, TCOF1, TCP1, TEAD1, TEAD3, TECR, TENT4B, TERF1, TERF2, TERF2IP, TEX10, TEX264, TFAP2A, TFIP11, TGOLN2, THAP11, THAP4, THBS1, THRAP3, TIMP2, TJP1, TJP2, TLN1, TM9SF4, TMED1, TMED10, TMED2, TMED4, TMED7, TMED9, TMEM123, TMEM181, TMEM184C, TMEM43, TMF1, TMOD3, TNC, TNFAIP2, TNRC18, TOE1, TOMM34, TONSL, TOP1, TOP2A, TOP3A, TOPBP1, TOR1A, TOX4, TP53, TP53BP1, TPM3, TPM4, TPX2, TRA2A, TRAPPC5, TRIM13, TRIM22, TRIM27, TRIM32, TRIM33, TRIM41, TRIM56, TRIO, TRIOBP, TRIP11, TRIP12, TRIP13, TRIP4, TRMT1L, TRRAP, TSPYL1, TSR1, TSSC4, TTF1, TUBG1, TUBGCP2, TUBGCP4, TUBGCP6, TUT4, TXLNA, UACA, UBAP2, UBE4A, UBL5, UBN1, UGCG, UHRF1, UHRF2, UNC45A, UPF1, URB1, URB2, USP10, USP17L17, UTP3, UTP6, UTRN, VAMP3, VAPB, VASP, VAT1, VCL, VKORC1, VPS45, VPS72, VTI1A, VTI1B, WDFY1, WDHD1, WDR11, WDR18, WDR3, WDR33, WDR36, WDR46, WDR76, WDR82, WFS1, WIZ, WLS, XAB2, XPC, XRCC1, XRCC4, XRN1, YEATS2, YEATS4, YIF1A, YIF1B, YIPF3, YIPF5, YIPF6, YJU2B, YLPM1, YTHDF1, ZBTB1, ZBTB21, ZBTB38, ZBTB43, ZBTB7A, ZC3H14, ZC3H18, ZC3H4, ZC3H7A, ZC3HAV1, ZCCHC17, ZCCHC7, ZCCHC8, ZCCHC9, ZDHHC13, ZFR, ZFX, ZGPAT, ZKSCAN8, ZMAT5, ZMYM1, ZNF106, ZNF148, ZNF185, ZNF207, ZNF280C, ZNF281, ZNF292, ZNF318, ZNF326, ZNF346, ZNF384, ZNF451, ZNF512B, ZNF592, ZNF593, ZNF638, ZNF644, ZNF740, ZNF768, ZNF800, ZNF830, ZNHIT1, ZYX, ZZZ3

Column: 11658_2025_792_MOESM13_ESM.xlsx-Overlap-Unnamed_8
Genes (124): ACTN1, AFAP1, AHNAK, ALCAM, ANLN, ANXA2, APOBEC3B, APOBEC3G, APOL2, ARHGAP10, BNC1, CALU, CAMK2D, CAVIN1, CCN1, CD44, CD59, CDC42, CDH13, CENPQ, CMTM6, CNN3, COL12A1, COL18A1, COL1A1, CPD, CSPG4, CUL4B, DAB2, DOCK2, DST, EHD1, EHD2, ELL2, EPHA2, ERGIC1, FAM3C, FERMT2, FGF2, FILIP1L, FLNB, FLNC, FN1, FNDC3B, FOSL2, FRMD6, GALNT1, GNG12, GPC1, HLA-C, ICAM1, IGF2BP2, ILK, IQGAP1, JUN, KRT18, KRT8, L1CAM, LAMC1, LOXL2, MAP2K3, MATN2, MICAL2, MICALL2, MID1, MVP, MX2, MYH9, MYL12A, MYL6, MYL9, MYLK, MYO18A, MYOF, NCEH1, NEK7, NF2, NT5E, P4HA2, PARVA, PHLDB1, PHLDB2, PICALM, PML, PRAF2, PRLR, PRSS23, QSER1, RAB31, RAB32, RAB3B, RAB5A, RAB8B, RAI14, RBMS3, RCN1, RIN2, RRAS2, RUNX1, S100A10, SERPINB2, SERPINH1, SH3BP4, SLC12A4, SLFN5, SMURF2, SP100, SPARC, SPTLC2, TAP2, THBS1, TJP1, TJP2, TMEM123, TMEM43, TNC, TNFAIP2, TRIM22, TRIO, UGCG, VCL, YIPF5, ZBTB38, ZYX

Column: 11658_2025_792_MOESM13_ESM.xlsx-Overlap-Unnamed_10
Genes (8): ANXA1, ATP1B1, KRT80, KRT86, NDC80, PSME2, SDC4, SLC25A24

Column: 11658_2025_792_MOESM13_ESM.xlsx-Overlap-Unnamed_12
Genes (1167): AARS1, ABCD3, ABCE1, ABCF1, ABCF3, ABHD16A, ABT1, ACAA1, ACACA, ACBD3, ACOT7, ACTL6A, ACTR1A, ACTR3, ACTR5, ACTR8, ADNP, ADNP2, AGO2, AGPS, AHCYL1, AHSA1, ALDH18A1, ALDOA, ALDOC, ALYREF, ANAPC1, ANAPC2, ANAPC5, ANXA1, ANXA6, AP1B1, AP3B1, AP3D1, AP3M1, APEX1, APLP2, APOA1, ARC, ARCN1, ARG1, ARHGAP17, ARHGEF12, ARID1A, ARID1B, ARID2, ARIH1, ARL1, ARL6IP5, ARL8B, ARPC4, ASCC1, ASXL2, ATAD2B, ATG3, ATN1, ATP13A1, ATP1B1, ATP6V0A1, ATP6V0A2, ATP6V0D1, ATP6V1E1, ATP6V1G1, ATP8B3, ATXN7L2, B4GALT7, BABAM1, BAG5, BAG6, BANF1, BAP1, BASP1, BAX, BBX, BCAP31, BCL7C, BCORL1, BEND3, BNIP1, BPNT2, BPTF, BRCC3, BRD4, BRD7, BRPF1, BTAF1, BTF3, BUD31, BYSL, BZW1, C11orf98, C12orf43, C19orf47, C9orf78, CALR, CAND1, CAP1, CAPZA2, CASP14, CAT, CBFB, CBLL1, CBX2, CBX3, CBX4, CBX5, CCAR1, CCAR2, CCDC124, CCDC134, CCDC22, CCDC59, CCDC86, CCDC93, CCNA2, CCNB1, CCNL2, CCZ1, CDC16, CDC20, CDC27, CDC42BPB, CDC45, CDCA2, CDCA5, CDK2, CDK2AP1, CDK5RAP2, CDSN, CDYL, CEBPB, CELF1, CENPA, CENPB, CENPO, CEP55, CEP78, CERS2, CFAP20, CFL1, CGGBP1, CHAF1A, CHAF1B, CHD1L, CHD3, CHD4, CHD9, CHERP, CHMP4B, CHRAC1, CHTOP, CIAPIN1, CIRBP, CISD2, CKAP2, CKAP5, CLASP1, CLASP2, CLASRP, CLCC1, CLIC4, CLK2, CLK3, CLTC, CMAS, CMSS1, CNNM3, CNOT11, CNOT4, CNOT9, COA3, COG1, COG2, COG3, COG4, COG5, COG8, COIL, COLGALT1, COPB2, COPE, COPS4, COPS6, COPS7B, COPS8, CP, CSDE1, CTBP2, CTCF, CTCFL, CTDSPL2, CTNNB1, CTNND1, CTPS1, CTSD, CTSV, CUL4A, CWC22, CWC27, CWF19L1, CWF19L2, CYB5B, CYBC1, CYFIP1, DARS1, DAXX, DCAF13, DCAF7, DCTN1, DCTN2, DCTN4, DDX1, DDX18, DDX19A, DDX21, DDX39B, DDX3X, DDX41, DDX42, DDX55, DECR1, DEGS1, DEK, DENND6A, DENR, DHX34, DHX35, DHX36, DHX37, DHX38, DHX40, DIAPH1, DNAJA1, DNAJB11, DNAJC13, DNAJC17, DNAJC9, DNM1, DNM1L, DNMT3B, DOCK6, DPF2, DPM1, DPM3, DSC1, DSG1, DSP, DSTN, DYNLL1, DYNLT3, EEF1A1, EEF1B2, EEF1D, EEF1G, EEF2, EFCAB14, EFTUD2, EHHADH, EIF2A, EIF2AK3, EIF2B1, EIF2S1, EIF2S2, EIF2S3, EIF3E, EIF3I, EIF3J, EIF3K, EIF4A1, EIF4A2, EIF4A3, EIF4E2, ELF2, ELOA, ELOB, ELOC, EMG1, ENY2, ERH, ERLEC1, ERLIN1, ESF1, ESPL1, ESS2, ETF1, EWSR1, EXOC5, EXOC6, EXOSC2, EXOSC3, EXOSC5, EXOSC6, EXOSC7, EXOSC8, EZH1, FAM20B, FAM50B, FAM78B, FAM91A1, FANCM, FARSA, FARSB, FBXO38, FBXW11, FEN1, FGA, FGB, FGG, FHOD1, FKBP3, FLG2, FLOT1, FN3K, FNBP1L, FOXP4, FRG1, FSAF1, FTSJ3, FUBP1, FYCO1, G6PD, GALE, GAPDH, GART, GCC2, GCN1, GGH, GLCE, GLE1, GMPS, GNAS, GNL1, GNL3L, GOLGA3, GOLGB1, GORASP2, GOSR1, GPATCH1, GPATCH11, GPS1, GRAMD1B, GRHL2, GRWD1, GSK3A, GTF3C1, GTF3C2, GTF3C3, GTF3C4, GTPBP1, H1-2, H2AC14, H2AC21, H2AC6, H2BC21, H3-4, H4C9, HACD2, HACD3, HADHA, HAUS2, HAUS3, HBB, HBS1L, HDAC1, HDAC3, HDGFL3, HECTD1, HELZ, HERC2, HGF, HGS, HIRA, HLTF, HMBOX1, HMGN4, HMOX2, HNRNPA2B1, HNRNPA3, HNRNPC, HNRNPCL1, HNRNPDL, HNRNPF, HNRNPH2, HNRNPH3, HNRNPL, HNRNPLL, HNRNPR, HNRNPU, HOXB4, HOXB9, HS2ST1, HSD17B11, HSPA5, HYOU1, IER3IP1, IFT56, IGF2BP3, ILKAP, IMP4, INCENP, INO80, INO80B, INO80C, INTS1, INTS10, INTS11, INTS13, INTS14, INTS15, INTS2, INTS4, INTS5, INTS6, INTS7, INTS8, INTS9, IPO7, ISG20L2, IST1, ITGB1, ITM2A, ITM2C, ITSN1, JPH3, JUP, KANSL3, KARS1, KAT7, KATNB1, KBTBD3, KDM2A, KDM6A, KDM6B, KHSRP, KIAA2013, KIF11, KIF16B, KIF20B, KIF22, KIF2A, KIF5B, KIFBP, KIFC1, KIN, KLHL34, KMT2B, KMT2C, KMT5A, KPNA2, KPNA3, KPRP, KRT1, KRT10, KRT14, KRT17, KRT2, KRT27, KRT31, KRT5, KRT6A, KRT71, KRT78, KRT80, KRT85, KRT86, KRT9, KTN1, LAMB1, LARP1, LARP4, LARP7, LARS1, LCOR, LDAH, LEMD2, LIG1, LMNA, LNPK, LOC100653049, LPCAT1, LRCH1, LRRC57, LRWD1, LSM2, LSM4, LSM6, LSM8, LSS, LTN1, LTV1, LUC7L, LUC7L3, LYZ, MAD1L1, MAD2L2, MAFG, MAGED1, MAGT1, MANF, MAP1B, MAP1S, MAP2K2, MARCKS, MARS1, MATR3, MBD2, MBD3, MBLAC2, MBNL1, MCM10, MCM2, MCM3, MCM3AP, MCM4, MCM6, MCM7, MCOLN3, MCRS1, MED10, MED11, MED13, MED22, MED28, MEN1, METAP1, METTL16, METTL3, MFAP1, MFN2, MGST1, MKRN2, MLEC, MLH1, MLLT10, MLST8, MMP25, MOB1B, MOGS, MRE11, MSH3, MSI1, MSL3, MSMO1, MSN, MT-CO2, MTA2, MTFMT, MTOR, MYADM, MYCBP, MYH7, MYH7B, MYO5A, MZT2B, NAA15, NAA50, NAMPT, NBN, NCAPD3, NCAPG, NCAPH, NCBP1, NCBP2, NCCRP1, NDC80, NECAP2, NELFA, NFIC, NFRKB, NFX1, NHEJ1, NHP2, NIFK, NKAP, NKRF, NLE1, NOC2L, NOC3L, NOL6, NONO, NOP10, NOP14, NOP16, NOP56, NPLOC4, NPTN, NR2C2, NR2F1, NRAS, NUDCD1, NUF2, NUMBL, NUP205, NUP214, NUP42, NUP50, NUP54, NUP58, NUP62, NUP88, NXF1, OBSL1, ODF2, ODR4, OLA1, ORC2, ORC3, ORC4, ORC5, ORC6, OXSR1, P4HA1, PABPC1, PABPC4, PABPN1, PACSIN3, PAICS, PAK1IP1, PAN3, PARN, PARP2, PATZ1, PCBP2, PCBP3, PCBP4, PCGF2, PCNA, PCNP, PDCD6IP, PDIA3, PDIA5, PDLIM5, PDS5A, PDZD8, PEDS1, PELO, PFKP, PGD, PGRMC2, PHAX, PHB1, PHC2, PHC3, PHF10, PHF3, PHF5A, PHF6, PHF8, PIAS4, PIP4K2C, PKM, PKN2, PLCB3, PLK1, PLP2, PLXNB2, PMF1, PNISR, PNO1, POFUT1, POGZ, POLB, POLD1, POLD2, POLR2E, POLR2H, POLR2J, POLR2L, POLR3A, POP4, POR, PPFIA1, PPIB, PPIH, PPIL1, PPP2CB, PPP2R1A, PPP2R1B, PQBP1, PRC1, PRDM2, PRKAG1, PRKRA, PRP4K, PRPF3, PRPF31, PRPF38A, PRPF38B, PRPF4, PRPF40A, PRPF8, PRRC2A, PSMC2, PSMC3, PSMD11, PSMD12, PSMD13, PSMD14, PSMD3, PSMD4, PSMD5, PSMD6, PSMD8, PSME2, PSMG4, PSPC1, PTBP1, PTBP2, PTDSS2, PTK2B, PTK7, PTPRS, PVR, PYGO2, RAB10, RAB11B, RAB13, RAB14, RAB15, RAB1A, RAB21, RAB2B, RAB35, RAB7A, RAB8A, RAB9A, RACGAP1, RAD50, RALGPS2, RANBP2, RANGAP1, RAP1B, RBBP4, RBBP6, RBBP7, RBM10, RBM12, RBM15, RBM17, RBM22, RBM25, RBM26, RBM28, RBM4, RBM42, RBMS1, RBMX, RC3H1, RCN2, RDH14, RETREG2, RETSAT, RFX1, RFX5, RGPD5, RHOA, RING1, RMC1, RMP64, RNF113A, RNF168, RNF25, RNF40, RNH1, RNPC3, RO60, RP9, RPA2, RPL10, RPL10A, RPL11, RPL12, RPL13, RPL13A, RPL14, RPL15, RPL17, RPL18, RPL18A, RPL19, RPL21, RPL22, RPL23, RPL24, RPL26, RPL27A, RPL28, RPL29, RPL3, RPL30, RPL32, RPL34, RPL35, RPL35A, RPL36, RPL36A, RPL37, RPL37A, RPL4, RPL5, RPL6, RPL7, RPL7A, RPL7L1, RPL8, RPL9, RPLP2, RPP30, RPP40, RPRD1B, RPS10, RPS11, RPS12, RPS15, RPS15A, RPS16, RPS17, RPS18, RPS19, RPS19BP1, RPS2, RPS20, RPS23, RPS24, RPS25, RPS26, RPS27, RPS27A, RPS28, RPS3, RPS4X, RPS5, RPS6, RPS7, RPS8, RPS9, RPSA, RRM2, RRP1, RRP12, RRP1B, RRP7A, RSBN1, RSF1, RSL1D1, RSRC2, RTCB, RTRAF, RUVBL1, RUVBL2, RXRB, S100A8, S100A9, SACM1L, SAFB, SAFB2, SAP30BP, SBDS, SCAMP1, SCAMP2, SCCPDH, SCD, SCFD1, SCFD2, SCML2, SCP2, SDC4, SEC11A, SEC13, SEC22B, SEC23A, SEC23B, SEC24C, SEC24D, SEC31A, SEC61A1, SEC61B, SEC62, SEH1L, SEL1L, SENP1, SENP6, SENP7, SEPTIN11, SEPTIN2, SERPINB12, SERPINC1, SETD3, SETX, SF3A1, SF3A2, SF3A3, SF3B1, SF3B2, SF3B3, SF3B4, SF3B6, SFPQ, SFT2D2, SGO2, SGPL1, SH3BP1, SH3GL1, SHOC2, SINHCAF, SIRT7, SKI, SKP1, SLC25A24, SLC27A4, SLC30A6, SLC32A1, SLC33A1, SLC35B2, SLC61A1, SLC7A1, SLFN11, SMAD4, SMAP1, SMARCA2, SMARCB1, SMARCC1, SMARCD1, SMARCD2, SMARCE1, SMC1A, SMC2, SMC3, SMC4, SMIM7, SMN1, SMNDC1, SMU1, SNAP29, SND1, SNRNP25, SNRNP40, SNRNP70, SNRPA, SNRPA1, SNRPB, SNRPB2, SNRPD1, SNRPD2, SNRPD3, SNRPE, SNRPF, SNRPG, SNTB2, SNU13, SNW1, SOAT1, SP1, SP2, SP3, SPC25, SPG11, SPIN1, SPRR1B, SPRR2D, SREK1, SRP9, SRPRA, SRPRB, SRSF1, SRSF10, SRSF11, SRSF2, SRSF4, SRSF7, SRSF9, SSBP3, SSU72, STAG2, STAT1, STAU2, STK35, STOM, STRAP, STRBP, STRN, STXBP1, STXBP3, SUB1, SUMO1, SUPT5H, SURF6, SUV39H1, SUV39H2, SVIL, SYNCRIP, SYNJ2BP, SYVN1, TAF1C, TANGO6, TASOR2, TBC1D31, TBCE, TBL1XR1, TCERG1, TEX30, TF, TFAM, TFPT, TFRC, TGFBRAP1, THEM6, THOC1, THOC2, THOC3, THOC5, THOC6, THOC7, TM9SF3, TMA16, TMCO1, TMED3, TMED5, TMEM115, TMEM214, TMEM222, TMEM33, TMEM87A, TMEM87B, TMEM97, TMX1, TNPO2, TOMM6, TOP2B, TPR, TRA2B, TRAF2, TRAPPC12, TRAPPC3, TRIM25, TRIM26, TRIR, TRMT112, TSLIG3A, TSLIG3B, TSPY4, TSPYL5, TTC21B, TTF2, TTK, TUBB2B, TUBB3, TUBGCP3, TUFM, TXNDC12, TXNL4A, TYW1, U2AF1, U2AF2, U2SURP, UBA52, UBAC2, UBE2J1, UBE2V1, UBQLN1, UBQLN4, UBR5, UBTF, UBXN4, UFD1, UGDH, UGT3A2, UNC45B, UPF2, UPF3B, USO1, USP1, USP3, USP39, USP42, USP48, USP7, USP9X, UTP11, UTP14A, UTP15, UTP18, UTP20, UTP23, UTP25, UXT, VAMP7, VAPA, VARS1, VCP, VIM, VPS11, VPS13A, VPS16, VPS18, VPS33A, VPS35, VPS35L, VPS37C, VPS39, VPS50, VPS51, VPS52, VPS53, VPS54, WAC, WAPL, WARS1, WASHC2A, WASHC4, WBP11, WBP4, WDR43, WDR48, WDR5, WDR70, WDR83, WDR89, WRN, XPO4, XPO6, XRCC5, XRCC6, XRN2, XXYLT1, YBX1, YJU2, YKT6, YTHDC1, YTHDC2, YTHDF2, YWHAB, YWHAE, YWHAG, YWHAH, YWHAQ, ZBTB17, ZBTB2, ZBTB33, ZC3H11A, ZC3HC1, ZCRB1, ZEB2, ZFC3H1, ZFHX3, ZFHX4, ZFTA, ZFYVE21, ZFYVE26, ZKSCAN4, ZMAT2, ZMYM3, ZMYM4, ZMYND11, ZNF174, ZNF202, ZNF217, ZNF22, ZNF24, ZNF512, ZNF598, ZNF609, ZNF622, ZNF687, ZNF709, ZW10, ZWINT
